Source: Rummagene, which extracts columns of genes from supplementary tables. Genes are given as human symbols even where the study used another organism, and not in the table's order.

Genes (13): CCDC85C, CYP26C1, HOXB7, HOXD3, HOXD4, IRS2, LHX6, MCPH1, PDE2A, PEBP4, SCN8A, TNXB, TRPM1
Column: epigenomes-09-00053.nxml-Table_A1-Gene_Name

Genes (51): AIF1, APBA2, APBA3, ARID3A, BCL2, BLK, BRD4, CCIN, CD19, CD244, CD3D, CD3G, CRTAM, CSF3R, CST7, CTSG, CXCR5, DHODH, ECRG4, ENTPD1, F2RL2, FERMT3, FGD2, FGR, FXYD1, IFNGR2, IL19, IL21R, IL2RB, KCNE1, KLC1, LIM2, LYZ, NKG7, NLRP3, NR1I2, PDCD1, PILRA, POR, RUNX3, SERPINF1, SFTPD, SLC11A1, SLC45A1, TCL1A, TNFRSF17, TRPM2, TSPAN16, TXK, TYROBP, UBASH3A
Column: epigenomes-09-00053.nxml-Table_A2-Gene_Name

Paper: PMC12731890
